Paper: PMC11787840
Source: Rummagene, which extracts columns of genes from supplementary tables. Genes are given as human symbols even where the study used another organism, and not in the table's order.

Column: IJPH-54-214.nxml-Table_3-Downregulated
Genes (8): CHAC1, ISG15, HSPA6, IFNL1, PRAMEF12, DISP2, ALOXE3, PHRF1

Column: IJPH-54-214.nxml-Table_3-Unnamed_4
Genes (8): PRDM1, HEY1, SGK1, ZNF14, BHLHE41, DUSP1, CXCR4, ZNF608
